Paper: PMC11579281
Gene lists read by software from the paper's tables and supplementary files (Rummagene). Names were converted to human gene symbols, whatever the organism studied; row order is not kept.

Column: 41598_2024_Article_79024.nxml-Table_2-Unnamed_0
Genes (37): NCF1 CDSN LAG3 TRMT6 KLK6 S100A8 PTPRU MYL3 PADI4 CRHBP NPW KRT6A ANXA1 PENK MAN1A2 VAV3 ID2 CKM RAET1G SPA17 MNDA MYBPC1 MYOM2 SFRP1 PTN THBS4 BPI ZRANB1 MYL6B GALNT16 ELANE ITGB7 IGFLR1 SPI1 C1QTNF4 MICAL1 QPCT

Column: 41598_2024_79024_MOESM2_ESM.xlsx-supp_table_1-EntrezGeneSymbol
Genes (473): DBNL APOBEC3G YY1 MCTS1 CHCHD10 MORF4L1 NDUFV2 CAP1 LCK BCL7A MYBPC1 ZRANB1 NDUFA2 G6PD EIF3B AGFG1 TPM4 ACTN2 PGR SFRP1 NCF1 GRK2 DLD MYBPH GRIPAP1 ADSS1 BIN2 DEF6 FYN EIF5A2 EGF YWHAZ USP8 B4GALT7 PFN1 STAT3 DOK2 ERH ARHGEF1 AGFG2 COMMD10 H2BC21 PDPK1 INHBB MVP TWF2 CFL2 WDR48 UBE2S MSN OSBPL1A RPS20 HNRNPDL FAH VCAM1 FLI1 EHMT2 VASP CNOT9 SMC3 RAB7A CA13 SMNDC1 H2AC1 PGLYRP1 RAB24 INHBA ARPC1B LY6G6C PPID CACYBP NHERF1 MAPK3 STX3 ATP5PF TIA1 HNRNPA0 TMOD3 PPP1R9B IMPDH1 SLC26A7 GARS1 GRPEL1 SPAST H2AC11 SH3BGRL2 ARHGDIB RAB31 DARS2 FGR COQ9 GMFB HECW2 TTC1 TNNT3 DAPP1 LDLRAD4 PCDH1 EEF1A1 ITGB7 GMEB2 NPW CACNB3 PBRM1 PYGL PENK SEPHS1 DAPK1 DLGAP4 ACTN1 CFAP36 CDSN STX8 TIMP3 IRF3 POLB UBLCP1 MYL3 IGFBP5 CAMP ARL5B CALD1 ALDOA MYOM2 EHD1 PGP MYL11 RIDA CERT1 FABP4 PRKCB CA3 STX4 CEBPA H1-2 ENO1 YWHAE GAS2 NTS MAX PCDH8 RAB21 TBCB KLHL2 PPFIA1 TMPO SSBP1 EZR ATP6V1C1 CKMT1A TRIM72 TSTD1 APBB1IP H2AZ1 CBX1 NUB1 RBMS1 EEF1D MBNL2 ASB9 ALDH3B1 SLBP PKM HSPB6 SHARPIN CSK ABHD14A ACBD6 VAT1 TRIP10 GMFG TRMT6 PADI4 GPD1 MNDA AAMDC NT5C2 LECT2 LIMD2 WFDC3 H2BC12 MYL9 ID2 XRCC6 CYB5R2 UBA7 PDE4C S100A9 LRRC20 AGO1 VAV1 CPXM1 TNNT2 PDLIM1 PDLIM3 ARG1 IFI16 ZHX2 SERPINB1 ARRB1 PCNA KRAS SNX5 CTDSP1 TOR1AIP1 CHMP1A EVI2A PLCG2 EPHA1 MARS1 ACYP2 INPP5D H2AC25 NCK2 MAFG SPA17 STK24 RTF2 USO1 PI3 HNRNPM IL16 LRRC59 DDX39B CAMK2N2 ABR ZNF526 NHP2 PDGFB NPLOC4 TPPP3 YARS1 FNBP1 GIMAP4 EIF4G2 CGGBP1 PGAM1 BAG6 AMPD2 MYOM3 HGS ANP32B MPG GTF2B NMT1 CWF19L1 PACSIN2 HNRNPF GCA ANXA1 KIFBP EED PABPN1 TTN ANKRD2 RACK1 APOBEC2 UBE2I FER PSIP1 GGA3 NAGK NXPH1 ILK CLIC1 AK2 DIMT1 GBP1 LAG3 TTC27 TMOD2 FABP3 EIF1B HCLS1 STAT1 APEX1 MVB12B VTI1B RPL26L1 SRRT H3C1 KARS1 LSP1 PTPN6 STMN4 ARID3C HMGN1 FBP2 UPP1 SOD1 UBASH3B CSRP1 MTMR6 VIM ALKAL2 GIMAP7 MEP1A FHIP2A PIH1D1 BPI YWHAH HNRNPD HMGB1 MB OXCT1 CKM TRA2B C3 CLINT1 GNE MYBPC2 IDI2 CBL PGAM2 ARFGAP2 FUBP1 DDX6 TFCP2L1 SNRPA SDCBP2 TNFSF14 PDLIM5 KLHL41 RPS3 RHOA NEK7 PGD FAHD2A EFHD2 INHBC TPM3 HDGF CNDP1 ATP6V1C2 ELMO2 CELF2 SNRPB2 CHMP2B TCF4 RPS4X HNRNPA1 ARHGAP25 LRRFIP2 SFTPD FGF19 TBP RHOQ RPS6KA3 THAP4 MAPRE3 PDXK RPS25 CES3 DYNLRB1 ARL8A DDX19A MYCBP LGALSL RECQL BZW2 PPP1R1A TPST1 MAPKAPK3 UBXN2B SUB1 ATP5IF1 MTHFS DUSP29 VCPIP1 TSG101 CYB5R4 EHD3 GGA1 RAB32 PAGR1 METAP1 RPS5 VAV3 TNFAIP8 SNU13 GRB10 PLEK ARHGAP45 ABHD5 NARS1 PTPRU EFNB3 LEAP2 DYTN MAPK10 SH3BP2 LPIN1 CACNB4 ANTXR2 CXCL6 RBM39 SH3GL2 KNG1 SELENOW HMGCS1 RBM4 ZBP1 PCBP3 MPO UBA6 EDAR COL28A1 LONP1 TXNL4B IRF2 PNKP SHC1 S100A12 PRKCZ H2BC26 HNRNPK RBM23 CGB2 POLR2E SPON2 GRB2 NMT2 H1-10 DCUN1D1 FAF2 AKR1B1 ABCF3 AAGAB SH3BGRL3 BTK FEV ART3 SYT6 FCMR TOLLIP PPP2R5A RPL5 DNM1 SHD COPB2 MUSTN1 SUMO3 SPI1 PLAT YWHAB WFDC8 AP1G2 UBE2G1 ANXA11 MBNL1 EIF3G LYN FTCD TBCE WWP1 ARHGAP6 DRG1 FLII SH3GL3 EIF4H MAP2K5 SSU72 TNNI2 PPP1CC PDE5A NAAA HK2 MAPRE1 TPD52L2 MYL6B HMGB2 HNRNPA2B1 RNASE3

Column: 41598_2024_79024_MOESM3_ESM.xlsx-supp_table_2-EntrezGeneSymbol
Genes (146): KRT6A LAG3 FCER2 PAM SIGLEC11 XXYLT1 PTPRU KCTD17 SLAMF8 S100A8 LRP12 CCNYL1 ENTPD5 HPGDS LILRA4 PENK CD33 BGN TNFAIP6 LILRA6 CHRNB3 RET ZRANB1 PPIC NENF RAET1G SPA17 MAP3K11 ARL4D CBLN4 CR2 ADAM22 FASLG RELN EDA2R MUL1 C1QTNF4 SMOC2 QPCT BTN2A2 OLR1 CCL14 SCP2D1 CRHBP IGLL1 THAP11 PRPF18 MMP12 FBP1 KLK10 CDCP1 CRH TULP1 TIMP1 MYL3 CCL21 METRNL HSD11B1 CCL22 MGAT4B MNDA IL12B MSMP PADI4 FOLR2 TYRO3 STXBP4 SNX27 SMIM10 SLAMF7 CLEC4C ITGB7 ID2 MMP8 MYOC HORMAD2 SNIP1 PDCD1LG2 MMP3 EDA CD86 COL6A1 ELANE ENO2 CDH11 GGH IGFLR1 SFRP1 RAET1L EPO LILRA1 GALNT16 BMPER CILP2 TLL1 IL22RA2 NPW GFRA2 WNT5A FOXO4 QPCTL GPR142 IGDCC4 CYSRT1 FCRL1 CSF1R TRMT6 MYOM2 BPI ADIPOQ AXIN2 TGM1 COL11A2 VAV3 PHEX ST8SIA3 TMEM9 IL18BP CKM MAN1A2 MYL6B GPC1 CCL19 PSMB9 SFRP4 ADA2 NCF1 MYBPC1 FCGRT IL2RB THBS4 KLK6 DEPP1 CLEC10A ST6GAL2 GPNMB SEMA3G SPI1 CHAD KAZALD1 ANXA1 FZD9 CDSN MSR1 CCL8 PTN
